Paper: PMC9478011
Source: Rummagene, which extracts columns of genes from supplementary tables. Genes are given as human symbols even where the study used another organism, and not in the table's order.

Column: 12672_2022_554_MOESM1_ESM.docx-0-Gene
Caption: from Sigma Aldrich Chemical Co. (Germany). The bithiophene fluorobenzamidine derivative (BFB) (See Additional file **1**)  Additional file 1: Table S1. Primers used for RT-PCR analysis. Figure S1. A Structure of bithiophene derivative (BFB) [11]. B Schematic diagram for experimental design. Figure S2. A The tumor size development through 12 weeks from the time of appearance of the first tumor till the end of experiment. B The Kaplan Meier analysis of survival
Genes (5): CDK1, EFS, ERBB2, GAPDH, TCEAL1
